Source: Rummagene, which extracts columns of genes from supplementary tables. Genes are given as human symbols even where the study used another organism, and not in the table's order.

Genes (20): ADA2 BTK C8B CD8A CTLA4 ELANE FAS FASLG GATA2 LIG4 MAGT1 NFKB1 PGM3 PIK3R1 RAB27A TAP1 TBX1 TET2 TLR7 TNFRSF13B
Column: 10875_2024_Article_1664.nxml-Table_1-Gene; 10875_2024_1664_MOESM1_ESM.docx-4-Gene

Paper: PMC10873437
